Paper: PMC9222442
Gene lists read by software from the paper's tables and supplementary files (Rummagene). Names were converted to human gene symbols, whatever the organism studied; row order is not kept.

Column: foods-11-01810.nxml--Gene
Caption: DEX exposure [11,14,15]. The Taqman assays for four reference genes, required for data normalisation (**Table 1**)  List of selected targets for Gene expression study, reference sequences, amplicon sizes and supplier references for each Taqman assay. Reference gene for data normalisation marked with *RPLP0 *FGL2TBP *C7CCDC80CRISPLD2FKBP5MMP2MYOCRASD1SULT1A1CYP1A1CCL24PFKFB4C1QAGAPDH *HSPA8MEDAGOXTPPIA *IGF1MYH1MYOD1MYOGMYF5MYF6NR4A2MT2AFSIP1GALNT9GAD1LIPG
Genes (28): C1QA, C7, CCDC80, CCL24, CRISPLD2, CYP1A1, FGL2, FKBP5, FSIP1, GAD1, GALNT9, HSPA8, IGF1, LIPG, MEDAG, MMP2, MT2A, MYF5, MYF6, MYH1, MYOC, MYOD1, MYOG, NR4A2, OXT, PFKFB4, RASD1, SULT1A1
